Paper: PMC5630405
Gene lists read by software from the paper's tables and supplementary files (Rummagene). Names were converted to human gene symbols, whatever the organism studied; row order is not kept.

Column: oncotarget-08-66215.nxml--Gene_symbol
Caption: hitherto uncharacterized genes in pancreatic cancer, we performed a barcode-labelled shRNA based screening (Figure **1**)  List of putative druggable target genesSMC2GSPT1USP5PFASRAE1TRIP13CCT2AHCYL1PTPN23DTLARHGAP10STK3TTKSEPHS2UPF2
Genes (15): STK3, TTK, TRIP13, DTL, ARHGAP10, AHCYL1, UPF2, PFAS, CCT2, SMC2, PTPN23, GSPT1, RAE1, SEPHS2, USP5
